Paper: PMC10280940
Gene lists read by software from the paper's tables and supplementary files (Rummagene). Names were converted to human gene symbols, whatever the organism studied; row order is not kept.

Column: 12967_2023_4235_MOESM1_ESM.xlsx-Table_S3-Table_S3_Primers_for_amplification_of_indicated_circRNAs_and_genes
Caption: GC tissues and corresponding adjacent non-tumour (NC) tissues (**1**)  Additional file 1: Table S1. Characteristics of GC patients for circNFATC3 measurement. Table S2. Probes for RNA-FISH. Table S3. Primers for amplification of indicated circRNAs and genes. Table S4. Characteristics of GC patients for TMA. Table S5. Probes targeting circNFATC3 for TMA. Table S6. SiRNAs sequences. Table S7. Probes for RNA pull-down. Table S8. CircRNAs interacting with IGF2BP3 in SGC7901 cells (Top 50). Table S9. Upregulated genes in STAD of the TCGA database (Log2(Fold Change)＞2). Table S10. mRNAs interacting with IGF2BP3 in SGC7901 cells evaluated by RIP-seq. Table S11. Downregulated genes evaluated by RNA-seq in SGC7901 cells following IGF2BP3 knockdown
Genes (9): ARL6IP1, CCND1, GAPDH, IGF2BP3, KRT7, MUC13, NFATC3, RCC2, TRIM25

Column: 12967_2023_4235_MOESM1_ESM.xlsx-Table_S9-Table_S9_Upregulated_genes_in_STAD_of_the_TCGA_database_Log2_Fold_Change_2
Genes (547): ABHD11, ABHD17C, ACE, ACOT7, ACSL5, ADAM10, ADAMDEC1, AGMAT, AGR2, AGR3, AGT, AHR, AMN, ANKRD40CL, ANKS4B, ANLN, ANPEP, ANTXR1, ANXA13, ANXA2, ANXA4, AOC1, AP1S3, APLNR, APOBEC3B, APOC1, APOC2, APOE, APOL6, ARHGAP11A, ARL6IP1, ARSL, ASCL2, ASF1B, ASPM, ASPN, ATP10B, ATP11A, ATP2C2, AURKA, AURKB, B3GNT5, BAIAP2L2, BCL2A1, BGN, BID, BIRC5, BRI3BP, BST2, BUB1, BUB1B, C2, CALML4, CAMK2N1, CCDC34, CCL15, CCL18, CCL20, CCL4L2, CCNA2, CCNB1, CCNB2, CCND1, CCNF, CD44, CD52, CD55, CD68, CD74, CD79A, CDC20, CDC25C, CDC42EP5, CDC45, CDC6, CDCA2, CDCA3, CDCA5, CDCA7, CDCA8, CDCP1, CDH11, CDH17, CDH3, CDHR5, CDK1, CDKN2A, CDKN3, CDT1, CDX1, CDX2, CEACAM1, CEACAM5, CEACAM6, CEACAM7, CEMIP, CENPA, CENPF, CENPK, CENPM, CENPN, CENPU, CEP55, CFTR, CHEK1, CHI3L1, CHURC1-FNTB, CKAP2, CKAP2L, CKLF, CKS1B, CKS2, CLDN1, CLDN2, CLDN3, CLDN4, CLDN7, CLRN3, CLSPN, CNOT7, COL10A1, COL12A1, COL1A1, COL1A2, COL3A1, COL4A1, COL6A3, COL8A1, CORO2A, COXFA4L3, CPVL, CRACD, CRIP1, CRYBG2, CST1, CTHRC1, CTSC, CTSS, CXCL1, CXCL10, CXCL11, CXCL13, CXCL16, CXCL3, CXCL5, CXCL8, CXCL9, CYBA, DBF4, DDC, DDI2, DEPDC1, DEPDC1B, DHFR, DIO2, DLGAP5, DMBT1, DPP4, DSC2, DSG2, DTL, ECT2, EFNA2, EFNA3, EHF, EIF2AK2, ENC1, EPCAM, EPHA2, EPHB2, EPPK1, EPSTI1, ESCO2, ESPL1, ESPN, ETV4, ETV7, EXO1, F12, F2R, F2RL2, F5, FABP1, FAM111B, FAM222B, FAM81A, FANCA, FANCI, FAP, FAR2, FCER1G, FCGR1A, FCGR2A, FCGR3A, FCHO1, FDCSP, FERMT1, FGFR4, FNDC1, FOXM1, FPR3, FSCN1, FUT3, FUT6, FXYD5, FYB1, GABRP, GCNT3, GDA, GGH, GINS1, GINS2, GINS4, GJB2, GJB3, GNL3L, GPA33, GPR35, GPRC5A, GPX2, GREM1, GRIN2D, GTSE1, GUCY2C, H2AX, HELLS, HEPH, HHLA2, HJURP, HKDC1, HLA-DMB, HLA-DPA1, HLA-DQA1, HLA-DQB1, HLA-DQB2, HLA-DRA, HLA-DRB1, HMGA1, HMGB3, HMMR, HNF4A, HNF4G, HOXA10, HOXA13, HOXB7, HOXB9, HOXC10, HPDL, HSD17B2, IDO1, IFI27, IFI30, IFI6, IGF2BP3, IGFBP3, IL1RN, IL22RA1, IL2RB, IL2RG, IL32, IL4I1, ILDR1, INAVA, INCENP, INHBA, IQANK1, IQGAP3, ISG15, ISLR, ITGA2, JPT1, JUP, KCNE3, KDELR3, KIF11, KIF18A, KIF18B, KIF20A, KIF20B, KIF23, KIF2C, KIF4A, KIFC1, KLF16, KLF5, KLK1, KLK10, KLK6, KNL1, KPNA2, KRT17, KRT18, KRT7, KRT8, KRT80, LACTB2, LAMC2, LAMP3, LAPTM4B, LAPTM5, LCN2, LEF1, LGALS2, LGALS3BP, LGALS4, LILRB4, LIPG, LMNB1, LST1, LTB, LUM, LY6E, LY75, LYN, LYZ, MACC1, MAD2L1, MAL2, MALL, MARCKSL1, MARVELD3, MCM10, MCM2, MCM4, MCM5, MDFI, MDK, MELK, MEST, MET, MFAP2, MGAM2, MISP, MKI67, MMP1, MMP11, MMP12, MMP7, MMP9, MSLN, MSX2, MTDH, MTFR2, MUC13, MUC17, MUC3A, MXRA5, MYB, MYBL2, MYEOV, MYH14, MYO1E, MYO5B, MYO7B, NCAPG, NCAPH, NCEH1, NCOA7, NCOR2, NDC1, NDC80, NECTIN1, NEK2, NEK6, NFE2L3, NKG7, NKX6-3, NME1, NMU, NOTCH3, NR1I2, NRARP, NUF2, NUSAP1, OAS1, OAS2, OAS3, OIP5, OLFM4, OLFML2B, ONECUT2, OR2I1, ORC6, OVOL1, PABPC1, PAICS, PARPBP, PBK, PCLAF, PCNA, PCSK9, PDX1, PDZK1IP1, PEDS1-UBE2V1, PHLDA2, PI3, PIGR, PIK3AP1, PIMREG, PKMYT1, PKP3, PLA2G7, PLAU, PLAUR, PLBD1, PLEK2, PLEKHG6, PLEKHS1, PLK1, PLPP2, PLS1, PMEPA1, POF1B, POMK, PPP1R14D, PPP1R1B, PRAP1, PRC1, PRR11, PRR15, PRR7, PRRX1, PRSS3, PSMB9, PTBP3, PTP4A1, PTTG1, PYCARD, RAB11FIP1, RAC2, RACGAP1, RAD51, RAD51AP1, RCC2, RECQL4, REEP6, REG4, RFC3, RHPN2, RMI2, RRM2, RSF1, S100A10, S100A11, SACK1B, SACK1H, SAMD9, SAPCD2, SCD, SDC1, SDS, SERPINA1, SERPINB5, SERPINH1, SFN, SFRP4, SGO1, SH3BP1, SH3KBP1, SHCBP1, SINHCAF, SIPA1L3, SKA1, SKA3, SLAMF8, SLC27A2, SLC2A1, SLC39A4, SLC39A5, SLC4A11, SLC52A3, SLC5A1, SLC6A14, SLC6A20, SMC4, SMIM31, SNRPD1, SNX10, SNX8, SOX4, SOX9, SPAG5, SPARC, SPC25, SPINK4, SPP1, SRD5A3, ST14, ST6GAL1, STAT1, STIL, SULF1, SULF2, TACC3, TACSTD2, TEAD4, TENT4A, TFAP2A, TFF3, THBS2, THY1, TIMP1, TK1, TM4SF20, TM4SF5, TMEM150B, TMEM158, TMEM238, TMEM33, TMEM45B, TMPRSS3, TMPRSS4, TMT1B, TNFRSF11A, TNFRSF6B, TNS4, TOP2A, TPD52, TPX2, TRABD2A, TREM2, TRIM14, TRIM15, TRIM29, TRIM31, TRIP13, TROAP, TTK, TTYH3, TUBA1C, TUBB3, TYMS, TYROBP, UBD, UBE2C, UBE2S, UBE2T, UHRF1, USH1C, VCAN, VDR, VIL1, VNN1, WDR72, XPR1, ZNF703, ZWINT

Column: 12967_2023_4235_MOESM1_ESM.xlsx-Table_S11-Table_S11_Downregulated_genes_evaluated_by_RNA-seq_in_SGC7901_cells_following_IGF2BP3_knockdown
Genes (284): ABCC3, ABCG1, ACADSB, ADAMTS15, ADGRD1, AHRR, AIF1L, AKAP1, ALDH3A1, ALPG, ALPL, AMER1, AMIGO1, APBB2, APP, ARHGAP11B, ARHGAP35, ARL6IP1, ASB9, ATF4, ATOH8, ATP6V0E2, ATP8B2, ATP9A, AVPR2, B4GALNT2, B4GALT1, BLACAT1, BLCAP, BLOC1S5, BMP6, BRICD5, C11orf71, C1S, C4BPA, C6orf132, CACNA2D3, CASP9, CCDC28A, CCND1, CD24, CD83, CES3, CHST11, CHST7, CKAP4, CLCN3, CLIP4, COL12A1, COL15A1, COL25A1, CPOX, CRB2, CXCR4, CXXC5, DAPK1, DBNDD1, DCAF17, DCP2, DDA1, DHRS2, DIPK1B, DLX3, DOCK8, DOK3, DPYSL2, DRGX, DYRK1A, EFEMP1, EIF4G2, ENOX2, EPDR1, EXOSC1, FAM117B, FAM156A, FAM219B, FGFBP1, FHL1, FMNL3, FUT1, GAL, GDF1, GEN1, GGACT, GJC2, GLCCI1, GLCE, GLRX5, GLTP, GNAZ, GP1BA, GP1BB, GPATCH8, GPRIN3, GRAMD2B, GRAMD4, GRIN3B, HCN2, HDHD2, HHIPL2, HIC1, HLA-A, HOGA1, HPD, HRK, HS2ST1, HSP90AA1, IER2, IER3, IFFO2, IGF2BP3, IL11, INHA, INHBE, IREB2, JUN, KCTD12, KCTD15, KIAA0040, KIF2A, KIRREL1, KLHDC3, KRT7, KRT81, KRT86, LBH, LCN10, LGALS9B, LIPT1, LOXL4, LPL, LRRC75A, LRRC8E, LSM14A, LTBP1, LUZP1, LYPLA1, MAMDC2, MAOB, MAPK11, MAPK14, MAPK4, MC1R, MFAP5, MFSD11, MGAT4B, MMADHC, MMP9, MRTFB, MT4, MTNAP1, MUC13, MUC5B, NCF2, NCSTN, NEGR1, NEURL2, NFKBIZ, NPIPA1, NPIPA8, NPR1, NPY4R, NUPR1, OBSL1, OLFML1, P2RY11, PANX2, PAQR6, PBK, PDCD7, PDE3A, PDE9A, PDGFA, PDGFRB, PEDS1-UBE2V1, PI3, PIEZO2, PKD2, PLA2G15, PLAU, PLCH2, PLEKHG2, PLK2, POLR1G, PPM1H, PPP2R1A, PPTC7, PTGES3, PTPRD, PXDC1, PXDN, RAB27B, RABGAP1, RASL11A, RASSF8, RBM38, RBMS1, RCC2, RHPN2, RNF182, RNF185, RPL34, RPL37A, RPS10-NUDT3, SACS, SCN4A, SCYL2, SEPTIN5, SERTAD2, SGK1, SHISA5, SLC16A9, SLC22A3, SLC35F5, SLC35F6, SLC39A14, SLC39A9, SLC43A1, SLC51B, SLC6A19, SLCO2A1, SMAD5, SMPD3, SMPDL3B, SNED1, SNRPD2, SNX10, SOD1, SPOCK1, STARD7, STIM1, SUSD2, TACC1, TBC1D25, TBC1D5, TCF19, TCIM, TGFB2, TGFBR2, TGIF2, TGM1, TIMP2, TIMP3, TMEM164, TMEM43, TMEM97, TNFSF12, TOGARAM2, TRIM27, TRIM45, TRUB2, TSPAN6, UBD, UBE2E2, UBFD1, UBXN8, UNC5B, VAMP3, VANGL1, VASP, VDAC1, VIPR2, VTN, WNT10A, WNT6, YJEFN3, YWHAE, YWHAZ, ZBED1, ZBTB38, ZDHHC18, ZFAND6, ZGLP1, ZKSCAN1, ZNF182, ZNF267, ZNF467, ZNF469, ZNF548, ZNF607, ZNF664, ZNF841, ZNF862, ZSCAN9

Column: 12967_2023_4235_MOESM1_ESM.xlsx-Table_S11-Unnamed_1
Genes (285): ABCC3, ABCG1, ACADSB, ADAMTS15, ADGRD1, AHRR, AIF1L, AKAP1, ALDH3A1, ALPG, ALPL, AMER1, AMIGO1, APBB2, APP, ARHGAP11B, ARHGAP35, ARL6IP1, ASB9, ATF4, ATOH8, ATP6V0E2, ATP8B2, ATP9A, AVPR2, B4GALNT2, B4GALT1, BLACAT1, BLCAP, BLOC1S5, BMP6, BRICD5, C11orf71, C1S, C4BPA, C6orf132, CACNA2D3, CASP9, CCDC28A, CCND1, CD24, CD83, CES3, CHST11, CHST7, CKAP4, CLCN3, CLIP4, COL12A1, COL15A1, COL25A1, CPOX, CRB2, CXCR4, CXXC5, DAPK1, DBNDD1, DCAF17, DCP2, DDA1, DHRS2, DIPK1B, DLX3, DOCK8, DOK3, DPYSL2, DRGX, DYRK1A, EFEMP1, EIF4G2, ENOX2, EPDR1, EXOSC1, FAM117B, FAM156A, FAM219B, FGFBP1, FHL1, FMNL3, FUT1, GAL, GDF1, GEN1, GGACT, GJC2, GLCCI1, GLCE, GLRX5, GLTP, GNAZ, GP1BA, GP1BB, GPATCH8, GPRIN3, GRAMD2B, GRAMD4, GRIN3B, HCN2, HDHD2, HHIPL2, HIC1, HLA-A, HOGA1, HPD, HRK, HS2ST1, HSP90AA1, IER2, IER3, IFFO2, IGF2BP3, IL11, INHA, INHBE, IREB2, JUN, KCTD12, KCTD15, KIAA0040, KIF2A, KIRREL1, KLHDC3, KRT7, KRT81, KRT86, LBH, LCN10, LGALS9B, LIPT1, LOXL4, LPL, LRRC75A, LRRC8E, LSM14A, LTBP1, LUZP1, LYPLA1, MAMDC2, MAOB, MAPK11, MAPK14, MAPK4, MC1R, MFAP5, MFSD11, MGAT4B, MMADHC, MMP9, MRTFB, MT4, MTNAP1, MUC13, MUC5B, MYO18A, NCF2, NCSTN, NEGR1, NEURL2, NFKBIZ, NPIPA1, NPIPA8, NPR1, NPY4R, NUPR1, OBSL1, OLFML1, P2RY11, PANX2, PAQR6, PBK, PDCD7, PDE3A, PDE9A, PDGFA, PDGFRB, PEDS1-UBE2V1, PI3, PIEZO2, PKD2, PLA2G15, PLAU, PLCH2, PLEKHG2, PLK2, POLR1G, PPM1H, PPP2R1A, PPTC7, PTGES3, PTPRD, PXDC1, PXDN, RAB27B, RABGAP1, RASL11A, RASSF8, RBM38, RBMS1, RCC2, RHPN2, RNF182, RNF185, RPL34, RPL37A, RPS10-NUDT3, SACS, SCN4A, SCYL2, SEPTIN5, SERTAD2, SGK1, SHISA5, SLC16A9, SLC22A3, SLC35F5, SLC35F6, SLC39A14, SLC39A9, SLC43A1, SLC51B, SLC6A19, SLCO2A1, SMAD5, SMPD3, SMPDL3B, SNED1, SNRPD2, SNX10, SOD1, SPOCK1, STARD7, STIM1, SUSD2, TACC1, TBC1D25, TBC1D5, TCF19, TCIM, TGFB2, TGFBR2, TGIF2, TGM1, TIMP2, TIMP3, TMEM164, TMEM43, TMEM97, TNFSF12, TOGARAM2, TRIM27, TRIM45, TRUB2, TSPAN6, UBD, UBE2E2, UBFD1, UBXN8, UNC5B, VAMP3, VANGL1, VASP, VDAC1, VIPR2, VTN, WNT10A, WNT6, YJEFN3, YWHAE, YWHAZ, ZBED1, ZBTB38, ZDHHC18, ZFAND6, ZGLP1, ZKSCAN1, ZNF182, ZNF267, ZNF467, ZNF469, ZNF548, ZNF607, ZNF664, ZNF841, ZNF862, ZSCAN9
